Paper: PMC5704252
Gene lists read by software from the paper's tables and supplementary files (Rummagene). Names were converted to human gene symbols, whatever the organism studied; row order is not kept.

Column: genes-08-00339.nxml--Proposed_Target_Gene
Caption: role in urothelium neoplastic transformation by means of at least one identified target gene (**Table 3**)  List of microRNA (miR) with an established role in BC and at least one recognized target gene. miR are ordered according to their first digit, then second digit, and so on; notes are taken from the OMIM database [59] and describe either the molecular or the cellular function of the target geneSRSF9/SRp30c[173]RASSF1[181]HOXD10FGFR3PLCG[185]MSK1TERTROK1/DDX52RAF1E2F3VEGFCGALNT1[17,173,185]EGFR[186]AKT1FOXO1ZEB2ERK5/MAPK7CCNE1PKCPDCD4DNMT1CASP3CCND1RECK[173,184]HMGN5CTNNB1[17]PTENLOXL4CDK-4ERRFI-1[17,184,185]BCL2L2[173,185]TP53[184][17,185]VEGFPDRG1BMI1TRAILSUFUMAPK1CARD10HMGA1[187]SLC7A11DROSHAPDGFRAITGB3NOTCH1CDK6[17,173]HMGA2FOSFZD4BIRC5MESDC1TFAMSHC1CASP2CDH-1CDKN1A
Genes (49): E2F3, ITGB3, NOTCH1, CCND1, CCNE1, SUFU, PDRG1, RASSF1, PTEN, PRRT2, TNFSF10, PDGFRA, EGFR, RPS6KA5, TFAM, CDK6, CASP2, AKT1, FZD4, CARD10, BIRC5, ZEB2, HMGN5, FOS, HMGA1, DNMT1, TERT, FGFR3, TLNRD1, BMI1, TP53, PDCD4, FOXO1, SHC1, VEGFC, CASP3, RAF1, HMGA2, CDKN1A, GALNT1, CTNNB1, DROSHA, VEGFA, RECK, HOXD10, LOXL4, BCL2L2, MAPK1, SLC7A11
